Paper: PMC12637047
Source: Rummagene, which extracts columns of genes from supplementary tables. Genes are given as human symbols even where the study used another organism, and not in the table's order.

Column: mmc1.xlsx-limma_results_sig-Protein
Genes (185): ACAP1 ADNP AHR AKAP8 ARHGAP45 ARID2 ATN1 BACH2 BAG6 BCL7C BIN2 BIRC6 CARF CARM1 CBLB CCAR2 CDC16 CDC40 CDK1 CDK7 CDK9 CHD4 CHD7 CHD8 CNOT1 COG2 COPS6 CTBP1 CTDP1 CXXC1 DCAF5 DCAF7 DDI2 DIDO1 ECPAS EDC3 EHMT2 EP300 EP400 ESYT2 ETV6 EXOC2 FLI1 FNBP4 FOSL2 G3BP2 GBP2 GBP5 GCN1 GMIP GPHN GRAP2 GSK3B GTF2I HAT1 HDAC1 HDAC3 HERC4 IGF2R IKBKB IKZF1 IKZF3 INTS10 INTS5 INTS8 IPO9 IRF4 JAK3 JUNB KDM1A KDM3A KDM3B KDM4B KDM5C KDM6A KIF2C KIF4A KMT2D KNTC1 LARP4 LAS1L LCP2 LRCH3 MALT1 MARK2 MBD2 MBD3 MCMBP MDC1 MED1 MED12 MED23 MEMO1 MOB4 MORC3 MSH2 MTA1 MTA2 MTA3 MTSS1 NAB2 NACC1 NBN NCOA2 NCOA3 NCOR1 NCOR2 NEK9 NELFA NELFB NELFE NFKB1 NFKB2 NIPBL NSD3 OGT PARN PARP3 PBRM1 PCM1 PDS5A PHF8 PML PNKP PPIL2 PPIL4 PPP6R1 PPP6R3 RBBP4 RBBP6 RBM12 RBM5 RCOR1 RFX1 RIPK1 RNF20 RNF40 RORC RPAP3 RTF1 RUNX1 RUNX3 SAE1 SATB1 SBNO1 SETX SIN3A SLK SMARCB1 SMC5 SPEN STAT1 STK4 SUPT5H TAF1 TAF9 TBX21 TCF7 THOP1 TLE3 TOMM34 TPT1 TRIM24 TRIM28 TRIP12 TRRAP TXLNA U2SURP UBA6 UBE3A UBR4 UBR5 UBXN7 USP9X WAPL WASHC1 WDR26 WDR6 XPO4 XPO5 XPO7 XPOT XRCC5 ZBTB1 ZMYM2

Column: mmc2.xlsx-limma_results_sig_TF-Protein
Genes (29): ADNP AHR AKAP8 ARID2 BACH2 CARF CXXC1 ETV6 FLI1 FOSL2 GTF2I IKZF1 IKZF3 IRF4 JUNB MBD2 MBD3 NCOA2 NCOA3 NFKB1 NFKB2 RFX1 RUNX1 RUNX3 SATB1 STAT1 TBX21 TCF7 ZBTB1
